Paper: PMC11947813
Gene lists read by software from the paper's tables and supplementary files (Rummagene). Names were converted to human gene symbols, whatever the organism studied; row order is not kept.

Column: ao4c08388.nxml-Table_1-target
Genes (10): PGR, CYP1A2, PLAU, NR3C1, CDK9, MAOB, PARP1, APP, STAT3, AR
